Paper: PMC8604959 (part 2 of 2)
Source: Rummagene, which extracts columns of genes from supplementary tables. Genes are given as human symbols even where the study used another organism, and not in the table's order.

Column: 41467_2021_27001_MOESM10_ESM.csv--Unnamed_0
Caption: of overlap in the regulatory mechanisms controlling these traits (Fig. 4c and Supplementary Data **7**)  Supplementary Data 7
Genes (2028): DVL3 ALS2CL IGFBP3 ZBTB20 USPL1 SNX5 NPW TTC39A STMN4 ASTE1 ZZEF1 TGFB1I1 TRIM41 DDX28 PLCB2 H2AC21 SH2D2A NOLC1 CHST14 MRPL33 NANOS1 FRYL HMGN4 CMTR2 PABPC4 PRR12 GLI1 H4C12 TM9SF4 CDC50A DGKA NR4A3 PICALM PRPF3 TNFRSF25 UGP2 CA11 WASHC3 PCLAF PIGV PNRC1 RABGAP1L MGAT1 NOG EDC3 APOA1 CMIP MAPK10 RNF39 SGCB ZRANB2 TOB2 MPPED2 CPA4 TMEM59 ZBTB17 KIF18A UBE2W TMEM116 PA2G4 NCOR2 INTS4 SREK1IP1 SCMH1 DECR1 SYCP2L ZNF644 SLC25A20 GPX1 MMP24OS TOE1 NMT1 ACSS2 TRIM4 AKT1 CCND1 TYK2 NECAB3 PPARG MBD6 DPAGT1 NXPH4 SLC30A9 POLD4 RASGRF1 MPZL1 HPCA SPOCK2 INPP4A H4C2 CALHM2 ARMC5 MAP3K2 APOC1 RBM5 ARHGEF15 WBP1L JADE2 UROD LYSMD2 PRKCH ZKSCAN1 WARS1 STAT6 CTC1 GFUS TNRC6A AASDH UBN2 SHOX2 QRICH1 COX7A2L MAPT RGS5 RPS25 DDB2 CLDN4 DEDD2 LMNA ARID1A CEP41 WDR26 TMEM253 ABL1 RRP12 CLNS1A NT5DC2 UBE2E3 FDFT1 FUS H2BC15 VWA7 ADAR KPNA2 ZNF750 CDK6 IST1 LMAN2L SEMA6D SEMA3B DLX1 H1-1 EDNRB NFAT5 DNAJC16 CHD3 RFLNA PHF5A CAMK2N2 H2BC9 CCN1 MED9 P2RX3 CREB3 CNPPD1 BUB1B ZNF3 NFKBIA TMEM54 PRRT2 FTL CWC27 MDK OGDHL PSME3 RTL5 PIP5K1A CKAP4 SEPHS1 KIF24 FUT8 ZNF584 CDKL3 HYAL1 MMP24 NSD2 KLHDC10 IQGAP3 SARM1 ELMO3 DMAC2 RTF1 EPHA5 CPEB3 SSH2 HPS6 KPTN NFKB2 PGBD1 INHBE DCAF6 TRAF7 BTBD1 VPS16 ARTN BMPER HYDIN IBTK DDX6 CCT3 COX7A2 MAU2 TUBD1 SLC9A5 CTNNAL1 SENP8 RBBP4 TACC1 SHISAL2B BABAM2 MAP2K5 CYB561 RNF7 SPATA18 DUS2 ITPRIPL1 KDM3B RTN4 ANAPC16 ZNF655 PLAGL2 OGA UQCC5 TMEM8B RPS6KA1 RNF146 PRDX1 POPDC1 TPPP3 LEF1 CEP76 OGFOD2 CPEB1 MYO6 TMX2 ASPHD1 VGLL3 BECN1 RXRG GABRB3 EIF4G1 CFL1 ARAP3 DLL4 RBM20 ELOC ATG13 CCNL1 GPRC5B SLC38A6 CPD BST2 SKIC2 CLP1 CDK5RAP3 MEX3A NDUFAF8 PRDX5 RPS9 PAFAH1B2 RHOQ PSTPIP1 MPC2 SORT1 ZNF821 NAA25 CNNM2 SFXN4 H2AC16 NDUFB8 SCAND3 PDF PAGR1 MED19 CARD9 CFLAR LRRC36 TRMT61A GSTO1 PGAP1 GATA2 PBLD MRPL3 IP6K2 DST LYL1 AMBRA1 LONRF1 NUP37 EDN1 GDF15 RSPO3 PI4K2B ENSA WDR38 FLAD1 PSMG2 NRG4 ARMCX6 PHAF1 SMARCA4 CORO1A TRAPPC4 RAD54L2 PATL1 ZFYVE21 NLRP6 TTC39C ZNF296 PEX2 TRIOBP FLRT1 FAM13B DACT1 TMEM245 POLR1C CHAF1B CSK KBTBD4 H2BC5 UNCX RSF1 SSH3 GPR26 FRAT1 PIP4K2C PRORP NEURL1 RAB24 HEXIM1 ERCC4 MRPL9 PTPN12 CPNE4 CIAO2A CHMP6 BRD8 CNTROB RARG CSTPP1 THAP9 UBQLN2 BTD HLX SLC7A6OS RNF43 PMM2 CLINT1 APEH SUOX H4C8 TIMM10 NAA38 SMAP2 VPS50 TMEM33 USP49 RAB3IL1 NGFR KMT5B H2AC19 ADAM15 RPL19 EML4 WIPI1 LRRC2 ZBTB35 VGLL4 GDPD3 CHADL PPP1R11 BSX NCKIPSD EMC1 TLCD3B PPP1R3B LAMC1 BLMH PTPN2 SLC26A6 FAM177A1 PROZ OBSL1 GPR137 ANKZF1 LMO1 CYFIP2 HIC1 DMXL2 ZBTB9 EPHX2 ANK1 PDE4B DMPK ABHD16A SLCO4C1 HINT2 CYB5R5 FOXP2 WHAMM C20orf203 B3GNT9 PMF1 MARS2 IGFBP5 CEP104 ASB1 SF3B4 SELENOW CORO6 ANKRD26 CYB5D1 AP4M1 CRNKL1 HYCC2 PHF7 PPP2R5E ST3GAL2 GIN1 ARRDC2 DNAJC1 RPA3 TCF4 H4C13 SUN2 CDC23 TRAPPC14 PDCD4 FBXO36 ECE1 TRPT1 ATOH7 STK16 AGBL2 H1-0 HMBS RETREG2 SNUPN BRWD1 MON1A FNDC5 DCBLD1 HIBADH GNAO1 KIFC1 H2AC13 PNP ACP2 AATF CDKN2D RSBN1L CTNNA1 BTAF1 INO80E SNX6 CSGALNACT2 FTSJ3 VEPH1 H2BC11 EIF5B RBKS TC2N TMEM219 TTC7A CDC73 PROSER2 MSL2 ANAPC13 RPA1 MVB12A SDHB ELK4 TMOD2 VILL AIG1 RIC3 H1-10 PACSIN2 EIF6 OTP ECE2 MMAB FOXN3 PNPO MEPCE LSM2 TRIM35 GARNL3 ATP1A3 TMEM59L THNSL2 LDB1 A3GALT2 CKAP5 GBF1 CUEDC2 ZMPSTE24 SLFNL1 NDUFC2 TEX14 DNPEP INPP5A ARFGEF2 SRP14 MRPS7 RGL1 OAZ3 FKBP5 TOR3A HAS3 PPIP5K2 MMACHC NECTIN2 B3GALT2 CCDC163 NOXA1 PUM2 PROX1 HACL1 FHOD1 B4GALNT3 SERTAD2 RNF135 SPAG8 SF1 C6orf47 PPARD LCORL ATP6V1E2 EXOSC10 SLC6A12 BBS10 CENPT CNKSR1 ZSCAN20 TMEM160 CPEB4 RAB5B LHX1 BOLA1 ARMC12 CDC50B PBX4 RAD51C ANKDD1A TBCA MRPL23 DGUOK SIGIRR PDE12 HIF1AN PRPF40B SEC11C HOMER2 RPS26 FCGRT CNIH4 N4BP3 MTMR9 RIC8A CXCR5 PIP4P1 APC KCTD10 PTPN11 CYB561D2 PHC2 DOCK9 HINT3 WRAP53 RANBP10 NCSTN ARF3 TCEANC2 PUF60 TEPSIN YKT6 SEPSECS ZNHIT1 ANKRD52 BCS1L GAS1 C1orf56 MAPKAPK3 H2BC21 ZFAND2B TERF1 SIX6 ERBB3 CA14 GFRA3 CXCR4 CHP1 AIRIM ZC3H10 TAGLN DHRS11 CACNB1 LY6G5C C2CD2L UBE2E1 AGPAT2 TXNRD1 PAIP1 LINGO1 GSS ENTPD6 CHTF8 PARL H2AC7 MINDY1 CERS2 SPRYD3 ACO2 TMEM260 RANBP1 GPATCH4 DHX38 FADS2 PTPRN DDIT4 ABCF3 CELSR3 SMAD3 CDC42SE1 RRAS2 ZSCAN21 TPD52L2 GABPB2 TMOD3 DEF6 IKBKB CIC NANP TMEM266 MOB4 TESK1 ZWILCH PLEKHG4 UCHL5 TMEFF1 CREB3L1 RNF214 NPAS2 ID1 RIN1 ZNF789 SENP6 TARS2 MAP4K4 REEP3 C17orf75 ALAS1 JMJD1C OAZ2 OTUD7B ITSN2 PPAN SOX6 ETFA POFUT2 MAP2K6 ZNF532 MALT1 GATAD2A PAX2 RPL4 SCG3 ETF1 BUD13 KLHL32 OSBP2 ELOVL4 HAT1 IGFBP6 CHD9 KIF5C CENPV NSUN4 EVA1A CDON USP19 SMAD7 ACTG1 ABHD8 ZDHHC16 TP53 AP3S2 SARDH BAG5 DUSP16 IHH SPG21 TRIM52 ACBD5 SNAPC4 DFFB HIRIP3 CCDC92 MATN3 COG8 PDE10A RAB26 NR1H3 RERE GSAP LTO1 TMEM267 PHTF2 HIVEP3 PLEKHG5 HEXIM2 SKIDA1 RIMOC1 DLX2 PMP22 FAM111A PIGC FAM228B NR4A2 TNPO2 SIK3 NACAD EPHB2 CD63 CHD7 PAPPA AAMDC MED24 MRPS10 PSMC5 IKZF4 NOL9 FBLIM1 GAL3ST4 ZKSCAN3 ARHGAP28 GRM1 CLN5 STX4 NDUFAF1 DALRD3 PSMA5 TUFT1 GMDS TECPR2 CHRNB2 TAOK2 NIP7 KNTC1 NFIL3 TMEM186 SV2A LMTK1 CFAP65 TSFM ASB8 CEBPD CRADD ATG9A OTUD4 ZSCAN9 CRLF1 RASSF1 TXNL4B LURAP1 PLEKHO1 RPS3 PLXDC1 CREG1 LYSMD1 BAG6 RRAGD BORCS6 PCNX4 H2AC12 SYNE2 RPL6 SH2B1 MSANTD3 DARS2 TRMT2A LMAN2 CTDSP2 PRRG2 SEMA3F WFIKKN1 H2AC4 RTN1 AMT CCHCR1 GFPT1 TATDN3 PTCH1 FRS3 KIF3B BAD GSTA4 APH1A ALPK3 CENATAC CYP27A1 CASP9 CEP63 NEK11 BUD31 SLC68A1 PFAS RC3H1 AQP5 IGF2BP1 ADAMTSL1 CLHC1 NSL1 EIF1AD UQCC2 GRK6 CEP250 BSN ZNF839 UBE2V1 SCUBE3 H1-5 COMMD7 PAXBP1 SSTR5 SIRT3 IL20RB TRIM56 RPL10A UQCC6 AAAS KCNJ12 ENO1 WDR6 MRPS14 MCAM MUTYH DCAF17 DCUN1D4 DMC1 GSTM3 AP2M1 NBN KLHL20 DIAPH1 DNAJC14 TMEM115 FGF8 RASIP1 GPBAR1 CYB561D1 CGGBP1 IGF1R RRAD ESRP2 ETS1 HRAS AMOTL2 MRPS21 MXD3 ASCC1 DNM2 MKS1 PKP3 IQCH ARIH2 METTL18 INCENP H3C3 MTIF3 ARPC5 AP1S1 BMP4 NOL4L MARK2 AOPEP CSNK1A1 TET2 SYNC CDCA8 HS2ST1 VPS25 TPM2 ECPAS RSRC1 MRTO4 SLC39A13 FBXW9 PIN1 SERPING1 CCDC152 MFSD6 MANSC1 SLF2 PDLIM5 SLC25A29 GPBP1 CPXM2 SGTA MXD1 ARHGEF11 PHC1 MED23 HP1BP3 SNX32 TMEM127 PRUNE1 HSPD1 NPTN GRIK5 NUP93 GOLGA4 LYRM7 HMGB1 SLC39A3 NSD3 SLC7A6 UFSP1 H2BC13 ADCYAP1 ITGA4 HCRTR1 CBFB CUTA USP4 CPS1 MLF1 DPCD PPIL2 ABHD12 PPP1R9A ERRFI1 ZFP91 DDX19B PITPNM2 SIL1 DRC12 GFM1 TMED4 PRR11 KDM6B STAU2 DCAF1 ZC3H7B ABCE1 ARHGAP19 PRICKLE4 CNOT12 PYGO2 PYGB ERCC6L2 NCKAP5L MATCAP1 CACUL1 MOV10 FBXL15 NUP160 LRRFIP2 SPATS2L DNAL4 CCNH DAGLA RNF25 ACP1 SLC38A10 JOSD1 TNNC1 SLC24A5 ERF NDUFS3 TUT7 BRMS1 AUH HMGCS1 STAG3 TMEM209 GNL3 FGFRL1 KLC1 HDGFL3 KLF7 HMG20A TMBIM1 CDC25C EXOC3L1 NUDC TMEM18 RSRC2 DNMT3B COPG2 NCK1 KIF16B SUMO1 P4HA2 PI4KB KIF20A C14orf39 PGGHG RPL41 DNLZ KATNAL1 DOC2A NEK4 SNAI2 GPR19 IFITM5 PDLIM7 FAM133B PROCA1 HMGN2 LEMD2 KHDC4 SELENOP EIF5 ADK C15orf61 CDKN2C SEC11A EPB41L1 VAMP2 TRMT1 PDAP1 UBE2L6 ILRUN CABP1 MAPKAPK5 PRSS12 KANSL1 DNAJB2 TMEM60 RPL31 DISP3 PRKAB2 TM6SF2 PXMP4 EPDR1 ISCA1 JHY FAM120A GCC2 GCK METTL15 HYAL2 TIPE2 NARS2 TAF6 GAP43 ABCA3 PCBP4 PCDH12 ABI1 ABCC8 TUBA4A GNG7 BCDIN3D FZD1 PIK3R3 TMCC1 MYCBP2 DENND1B NAT16 CDC37 MVK WDR89 ORMDL2 RPS27A KMT2E RAB14 SERBP1 PCED1A TEDC2 SPRED2 ZDHHC5 ARHGAP17 TBC1D1 PER1 NOL8 FAM53C EHMT2 YPEL1 GDF11 ATP2A1 NPRL2 PPP1R14B AHCYL2 PTK2B SLC1A4 UBE2B RAX AGPAT5 TSPOAP1 MCL1 PAX8 LHX2 CIAO1 H4C9 CLCN2 HSD17B12 PAX6 EXD3 PEAK1 CTTNBP2NL COTL1 ZNF664 RGS2 ZNF19 MSC GNA12 YAP1 SEC31B SH3YL1 FAIM2 MAST4 YDJC POFUT1 LPXN RALYL RASA1 ABT1 TRANK1 RAB28 TUFM C1orf54 H4C4 DDA1 LTBP1 H3-3B H3C1 FADS3 HDDC2 H2AC15 FCHSD2 PCDH8 SPEG RALY SYNCRIP COX8A VRK2 DDI2 RMP64 NR2C2AP NOSIP ANP32E PPIB TERF2 WNT8B POLG CSNK1G1 ZNF697 NFE2 NHSL2 CCDC112 XKR5 CRIPTO TBCC DBP SNX22 ISYNA1 COPZ1 COPA C5orf34 ZCCHC4 GPBP1L1 SPDYA GHR CNTN5 FAM120AOS ASPRV1 SNX1 RTN4RL2 LCA5L MYRF FGFR1 FOXS1 ABCB9 GRP PMFBP1 CES3 ZSCAN12 HYAL3 EIF3A SMARCAD1 SATB2 POMGNT1 B3GNT8 SNX7 HIVEP2 CBX3 PIAS4 GMPPA EGFL7 MAML3 SHOC2 TSLIG1 POLL PTPN14 STK33 PTPMT1 PPM1A NFATC2IP HES7 CACYBP DENND10 ZNF526 MARCHF5 SLK ISY1 SPNS1 SCN1A LRFN4 HNRNPH3 STRADA DNAJC12 H3C7 MAST1 ZNF281 ADAM11 TPM1 ERCC6L RPL27A RHOD CLIC1 TAX1BP1 LAMB2 ARHGAP32 RPS5 RBM6 KCNIP2 PPP3R2 ATP6V1G2 WDR25 ATP1B3 WIPF2 SIDT2 TCF20 FNTB AGFG1 ARHGAP9 ALDOA ARFGAP2 PIF1 TP53I13 UNK TMEM208 CFAP61 NOS3 ERP29 DAXX IMPDH2 TMEM107 TMEM145 KLHL26 PC FEN1 TLN1 TSACC CTNND1 ANKRD1 CDK2 KLHL21 CEP162 SYT11 SEPTIN4 ARMCX3 IFT56 NR6A1 MEGF8 MARK4 LETMD1 TSNAXIP1 GPR153 GSK3A HARBI1 BET1L DDX19A PLEKHA6 PSRC1 MEF2D RTBDN OTX2 H3C10 PCID2 CYB5D2 AP3M2 ZNF207 RECQL5 NTRK1 PPP1R15A TMEM161B PLCL1 ZKSCAN4 GGT7 SFMBT2 SYNGAP1 TSEN2 RBX1 ALDH4A1 HINT1 FARSA MRPL53 MFAP2 RARB ZAR1 BBC3 SSBP3 VPS4A VAMP3 PPM1B PDCD11 GSK3B H3C8 ZBTB38 BAP1 E2F4 POLR2H MAP1LC3A ATP5MC1 SLC38A2 TRAF1 SHISA3 MRPL37 RAMAC TGFB3 VPS8 GJC1 TJAP1 TREX1 FOXP4 GABBR1 CNTF EXOSC4 LRRTM2 EIF4G3 ZNF142 H3C2 PHF1 ZNF483 NFIX DGKZ DDAH1 GLT8D1 HEPACAM2 CENPL SLC61A1 ASXL1 DDX41 RBPMS2 TRIP4 MAP6D1 PITX1 CHAC1 APOE TCF19 PACSIN3 EMC2 TMEM88 GSTCD EIF2AK3 NOL3 ALOX12B ACHE RING1 SLC43A1 RNH1 CNOT9 ITPA C2 CBX1 SSBP4 MET AFF3 CASC3 CRYBA1 WDR18 LPP AURKB LIMCH1 GRM4 GPC2 MAD1L1 GOLM1 ARAP1 RCN3 ATP5MK TCTA AKAP7 NCAPH H1-3 RPAP2 WDR5 ATG16L2 NAP1L1 NBEAL2 LAMTOR4 ALG3 H4C5 FNBP4 H2BC12 MTCH2 AARS1 TRMT112 RGS3 ADAMTSL4 PRKAR1A PLEC SDCBP2 COXFA4L2 C2CD4D ZNF706 RHBDL3 COX6A1 XPO1 POLB GSTO2 TRIP12 OXCT1 USP7 SRRT IGF2BP2 UBE2J1 MLIP NINL MACROH2A1 LRP4 AGMAT IPO13 ITGB4 BEST1 KCTD21 UBA5 ATP6V0D1 SEZ6L2 ABHD15 SPCS1 ZNF609 GRB2 STAB1 RPIA ZEB1 MACROD1 UBE2Q2 STIP1 IFITM1 PRIM2 PRKCZ SRC CORO7 SLC25A35 IARS1 AP1G1 ZNF362 SESN1 ZDHHC1 LRP1 SMG6 NUSAP1 EPHB3 B4GALT2 VIPR1 SCNM1 MMP16 PDRG1 PCBP1 UQCC1 CNIH3 PCGF6 CLTC ARHGEF2 VWA5B2 DDX27 PIAS1 ZBTB37 TAF8 RAB1A ZBTB14 HSD3B7 SNAPC5 ZBTB8A USP37 TENT5C CSNK2B SLC17A9 RESP18 PPP2R3C BCL7B PIGU EIF3G RACGAP1 TDRKH NISCH FBXO2 ANKRD28 PPM1F UTP4 SMC3 REEP2 TOMM34 PAM NUCLEOLIN DAGLB DCLK1 PRKAR2A SSR3 LIN28B SPRY1 GPR75 ZNFX1 DNAJB11 BCL9 DNAJC4 SNX11 TMCO4 TMEM14A DPH7 FIRRM SLX9 TRMT5 GPR75-ASB3 ANKRD13B RABEP2 P4HTM PLEKHO2 SLC43A3 PIK3IP1 C1QTNF4 PAN2 AP2S1 MIOS PCSK7 CEP55 ADAMTS3 METTL8 UBAP2 HIVEP1 NHLRC3 PPP2R2C NDUFAF3 ZFHX3 TPST1 UQCRC1 CHST1 ALAD HEMK1 CYB5B XRCC3 BLTP3A FIMP1 RAPGEF6 NHSL3 MRPL46 CFL2 GON4L ALG8 BOC TXNDC15 ZNF574 IDH3B CKB RGS4 ATXN7L2 AMPD2 ECHDC1 AMZ1 GLMN VAC14 MRPS11 MYEF2 RIMS4 WDR45B HMGN1 CSMD2 ZKSCAN8 PRDM4 DNASE1L2 RHOA XPR1 SELENOS H2AX POLD2 PDE4D RPL26 SLC44A2 HNRNPD CUL4A EDEM2 RPS11 SIRT7 PHGDH HLA-DRA MADD EXOSC1 ZNF391 CLPTM1L SLC38A1 CDC6 NADK RNGTT WNT3 SRP54 TIPARP XKR7 PMEL SLC2A1 CACNA2D2 GADD45G INKA1 CENPE FAAP100 LYPLAL1 DOK3 SF3B1 TEF DNPH1 FBXL3 ZNF623 THRA STAC3 DGCR8 EFNB1 ZBTB22 PROSER1 STK36 THOP1 SH2B3 SAMD4A ANXA5 SLC46A1 MRPS28 H2AC8 ATXN2L OIP5 CAST H3C6 EPB41L4B IVD LHX5 SLC25A12 H2AZ2 CHFR PIN4 ACTR1A H2AC20 TAF5 BEND7 RO60 USP35 GEMIN7 LDLRAD4 EVI5 ACTL10 NAE1 ZSCAN31 ZDHHC18 IGSF1 SNRPC CTDSP1 HMGA1 KCTD18 CENPP ANKRD9 RNF14 ABCB6 ANTXR1 PSD DCST2 MUL1 BBIP1 DENND1A HLA-F CARHSP1 P3H2 TLK1 RABAC1 DLK1 PROCR MAZ TNRC6B VGF SEMA3G ZNF668 GALNT12 SNIP1 SLC12A4 PCBD1 ANGPTL7 DUS1L ZBED8L COQ10B SPRYD4 DLX6 PSMD13 CPNE1 ZBTB48 FRAT2 THAP3 TRAIP UBE3B HNRNPA2B1 TP53I3 VPS45 TMEM258 LIN7C PHF13 CLU PBX3 FERMT3 NFKBIL1 GALNT16 COA8 APLNR CGRRF1 ANAPC10 IGF2 SEMA6C SLC16A3 SLC41A1 XTBD1 SGO2 RFTN2 GPANK1 STARD5 EIF2B5 SETBP1 SUGP1 TUSC2 GID8 PAK6 HTR2B HDLBP PER2 MCRS1 HIGD1B NACC1 STARD10 PREX1 ZFP36L1 MEIS3 NPR2 PRDM13 PSD4 RPS21 BAIAP2L2 BANF1 PLEKHM3 CBX5 FANCC AHCYL1 RPS6KB1 SLC8A2 PHLDA1 H1-2 USP34 PLOD3 CEMIP KIF22 SNF8 SEC31A RAD9A TSPAN33 YPEL3 CYTH1 ATF7IP GIT1 NDUFB3 DKK4 LIPE H1-4 BMAL1 ARID2 H3C4 NICN1 PRELID1 MUS81 SOCS2 RBBP6 PRKG2 MAEA PLA2G15 JPH1 PRDX2 RAB29 NUCKS1 SMC2 YPEL4 TSPAN1 SIRT1 ZYG11B AFTPH CLDN11 ACBD4 CAV2 TPBG DNAJC5 NFYC TAF11 RIMKLB NUDT22 NDUFV1 H4C1 IP6K1 MTMR11 PBRM1 GRIA1 GAB1 OSBP RPL5 TRIM62 MAP6 TMEM70 RFT1 CARNS1 ENTPD4 DNALI1 RAC3 SERPINA1 PDIK1L ZNF385A EFTUD2 CCDC12 YIPF3 EXOSC9 APMAP ATXN1L POLR1H IQCK PM20D2 CCDC71 MEST FICD TGFBR1 ANKS1A DIDO1 H2AC18 CDK4 FDX2 SRSF12 GFOD2 YARS1 SLC4A11 JUND SARNP POU2F2 IRF2BPL HSPE1 HDGF PTPN3 DYNC1H1 GGA3 CELF1 BFSP1 BEGAIN STK24 HNMT DBN1 LOXL1 STX3 TTC21B CCNC FBXL19 TRIM8 ZBTB24 PRMT7 PARPBP PPP4R2 RANGRF PACSIN1 TTLL4 MYL6B SH3RF3 NUDT2 CCDC170 NUTF2 WWP2 HNRNPA1 LSM4 GET1 COQ5 CCM2L B3GNT7 LETM2 BDNF B4GALNT4 TBC1D2 GORAB ZMYND10 DYNLL1 ZNF114 H2AC6 TRA2B PRR7 BLOC1S2 H2BC3 TRAF3 AFAP1 ARMH3 FADS1 ANKRD63 DUSP3 SUFU CABLES1 S100PBP COPS6 SNTG2 FAM120B B3GALT5 SKA2 FAM53B FEZF1 ZNF219 ESYT1 PREP AAGAB DAG1 ZDHHC22 DCAKD SPIN2A ECM1 HECTD3 FBXW4 MRPL16 VARS1 TMEM69 ANKS1B KIF18B MLLT10 AKR1A1 FGGY TMEM164 TANGO6 RPS13 C1orf94 MINDY2 KCNH6 GPN2 SYNE1 FIS1 GDAP1 CANX NPM3 H3C11 IFT43 MCM7 CDIPT PEMT MLEC KLC2 MACF1 FADD ZNF646 CROT ACAP1 MFAP3 PUM1 INO80 MAPK6 TAPBP DYNC1LI2 TRIM66 MGME1 RACK1 AQP11 FKBP2 BLCAP RANGAP1 MAPK1 AK2 RCOR1 NFATC3 TRAPPC6B PYM1 POC1A GLB1L PSMD2 CNPY4 SCML4 H2AC11 HCRTR2 SUCO PTX3 PSMA6 MTMR4 C3orf18 DDX23 CINP SH3BGR LHFPL6 HSPG2 SETD1A RNF10 PSMB3 BCAM PARK7 SSRP1 PSMG1 EPHA3 TSPAN3 ACTR2 MMS22L SMYD4 PLEKHA7 TBCCD1 CISD3 PLCD3 UBIAD1 URB1 TRIM37 MBNL1 CCDC149 SEPTIN3 MCFD2 PAIP2B LIMS1 SFN TXNDC9 SUN1 CLPTM1 WSCD2 MAP2K3 SF3B6 FBXO44 ATP13A2 OTUB1 CCND3 NFE2L1 EML6 ENPP2 PSMC3

Column: 41467_2021_27001_MOESM7_ESM.xlsx-Sheet1-ID
Caption: approach can identify genes with known mechanistic links to the queried traits (Supplementary Data **4**)  Supplementary Data 4
Genes (219): SIX6 TYK2 EDN1 SF3B4 ERCC4 PC HSPD1 IGF2BP2 ERCC6L2 ABCC8 WNT3 NFKB2 DCAF17 LMNA ABCA3 DGUOK KPTN CARD9 MMAB TPM1 FGFR1 MARS2 ARMC5 VPS45 RPIA PNPO PER2 ZFHX3 BMP4 PPARG HYDIN SCN1A BAP1 CHRNB2 ECM1 SMARCA4 TRMT5 TARS2 CAST RNF135 ADAR CEP63 KANSL1 LYRM7 SETBP1 PTCH1 THRA BDNF ALDH4A1 FADD EIF2B5 BANF1 SFXN4 CEP41 SIL1 NANOS1 SMAD3 NCSTN PTPN11 POMGNT1 SH2B3 MET HINT1 LPP PHC1 PMM2 FOXP2 EFTUD2 FGF8 SLC24A5 FKBP5 SUFU MLF1 GSS ZBTB24 MATN3 RASSF1 GORAB SERPINA1 SLC17A9 PAX2 ABHD12 POC1A XPR1 SNAI2 EDC3 GNAO1 FEZF1 DNMT3B HPCA PAX8 PSTPIP1 ACO2 DNM2 HSPG2 TMEM127 MED23 PITX1 AQP5 MAD1L1 KIF5C YAP1 CRLF1 EDNRB GHR ASCC1 TGFB3 NDUFV1 ARID1A ZEB1 NDUFAF3 CDON MGME1 ALG3 PRSS12 CBFB NPR2 MLLT10 CNNM2 MVK RARB HNRNPA1 HNMT DNAJC5 OTX2 MMACHC NFKBIL1 WRAP53 RPS26 FANCC CTC1 CRYBA1 SMARCAD1 PIGV NOL3 ARFGEF2 SMAD7 NOG PNP TUBA4A PUF60 SLC2A1 SERPING1 PICALM CDK6 CLP1 AKT1 DYNC1H1 ZNF750 ITGB4 GATA2 APOE NDUFB3 UBE3B CDK4 ACP2 BFSP1 TRAF3 CCND1 SUMO1 ZMYND10 GABRB3 GCK ELOVL4 MEGF8 HPS6 ECE1 ATP2A1 NR4A3 CRADD AMPD2 SLC46A1 DMPK FUS EIF2AK3 RFT1 CDC6 TUFM ANXA5 SATB2 COPA CHD7 APC FAM111A ATP1A3 ANTXR1 ZMPSTE24 IGF1R PSMA6 PHGDH ALAD UROD LOXL1 AAAS RAB28 TRIOBP SORT1 IGF2 EPB41L1 MUTYH PROZ PTPN14 SPG21 GRM1 TPM2 NTRK1 MAPT TET2 POLR1C NOS3 IFT43 BMPER HNRNPA2B1 TSFM DARS2 CPS1 HOMER2 TP53 NBEAL2
